Paper: PMC5715631
Source: Rummagene, which extracts columns of genes from supplementary tables. Genes are given as human symbols even where the study used another organism, and not in the table's order.

Column: 12859_2017_Article_1945.nxml--Antibody_target
Caption: nM on NR3C1, a glucocorticoid receptor protein (see rows 1-3 on Tables 1 and **2**)  Target proteins of the used datasets regarding treatments with Dexamethasone (Dex), or Ethanol (EtOH), or with no treatment (None)ATF3BCL3CTCFEP300FOXA1GABPAJUNBJUNDNR3C1PBX3POLR2ARAD21RESTSIN3ASIX5TAF1TCF12TEAD4USF1
Genes (19): SIX5 USF1 NR3C1 TCF12 BCL3 RAD21 ATF3 GABPA PBX3 REST FOXA1 TAF1 TEAD4 CTCF EP300 SIN3A POLR2A JUNB JUND
